Paper: PMC6598283
Source: Rummagene, which extracts columns of genes from supplementary tables. Genes are given as human symbols even where the study used another organism, and not in the table's order.

Column: 12967_2019_Article_1961.nxml--Gene
Caption: 60 genes have been detected in the proband (CRCNab3) not shared with his father (CRCNab**2**)  Variants not shared between CRCNab3 and CRCNab2LRMDAMSH2 (other then the confirmed one)RASA2RECQL4FANCA; ZNF276FANCGSOS2BRCA2ERCC2ERCC4ERCC5SLX4NF2NF129664581
Genes (12): SLX4, ERCC5, RASA2, LRMDA, BRCA2, NF2, NF1, FANCG, SOS2, RECQL4, ERCC2, ERCC4

Column: 12967_2019_1961_MOESM1_ESM.xls-Feuil1-Gene
Caption: (HaloPlexHS). Using SureDesign (Agilent Technologies Inc.), probes were generated to cover the exons and **1**  Additional file 1. Targeted DNA repair genes panel list (87 genes)
Genes (85): TYR, NF2, RASA2, SHOC2, FANCL, ACD, HRAS, SLX4, XPA, FANCI, SOS1, PTPN11, ERCC1, PCNA, ZMPSTE24, PALB2, GTF2H3, ATR, NLRP1, NHP2, GPR143, MSH2, NRAS, MC1R, XPC, NBN, LMNA, POLH, ERCC5, BLM, MAP2K2, DDB2, RTEL1, FERMT1, SDHD, NF1, ATM, SDHB, OCA2, RECQL4, BRCA2, RPA1, ERCC6, WRAP53, RASA1, FANCD2, FANCG, SOS2, FANCF, MLH1, TSC1, TERT, BRAF, SLC45A2, SSRP1, SPRED1, RAD51C, DKC1, ERCC4, TINF2, FANCB, RRAS, NOP10, LZTR1, BRCA1, RAF1, FANCA, USB1, FANCC, RIT1, TYRP1, FANCE, WRN, ERCC2, RAD23B, CBL, BANF1, KRAS, TSC2, PARN, ERCC8, ERCC3, SPRY1, CTC1, MITF
